Paper: PMC12056499 (part 4 of 6)
Source: Rummagene, which extracts columns of genes from supplementary tables. Genes are given as human symbols even where the study used another organism, and not in the table's order.

Column: CTM2-15-e70326-s007.xlsx-M22_Pre-STB-Unnamed_4
Genes (1538): A1CF, ABCA1, ABCA13, ABCC9, ABCG1, ABHD12, ABI3BP, ABLIM2, ACAD9, ACAP3, ACE2, ACER2, ACMSD, ACOT13, ACOX1, ACOX2, ACP7, ACSL1, ACSS2, ACSS3, ACTA2, ACTG2, ACVR1B, ADA, ADAM21, ADAM22, ADAM23, ADAMTS12, ADAMTS2, ADCY2, ADM2, ADSL, AFG1L, AGMAT, AGPAT4, AGT, AJAP1, AKAP3, AKR7A2, AKT1, AKT3, ALDH1L2, ALDH8A1, ALG12, ALOX12B, ALOX5AP, ALYREF, AMER1, ANAPC4, ANGPT4, ANGPTL1, ANGPTL4, ANK2, ANKDD1B, ANKRD16, ANKRD24, ANKRD37, ANKRD39, ANKRD45, ANKRD46, ANKRD61, ANO9, ANXA4, ANXA5, AP1S1, AP2S1, APBB1, APH1B, APOA2, APOB, APOBEC2, APOC1, APOE, APOL4, AQP10, AQP2, ARAP2, ARFGEF3, ARHGAP8, ARHGEF10, ARL11, ARL2, ARMCX6, ARSL, ARVCF, ASB15, ASB2, ASF1B, ASGR2, ASPH, ASPM, ASTN2, ATCAY, ATF7IP, ATF7IP2, ATG7, ATM, ATP1A3, ATP1B1, ATP2A3, ATP2B3, ATP5F1D, ATP5MC1, ATP5PD, ATP6V0D2, ATP6V1E1, ATR, ATXN1, ATXN10, AURKA, AURKAIP1, AXDND1, AXL, B3GALNT1, B3GALT4, B3GNT4, B4GALT2, BABAM1, BACH2, BAG1, BAG2, BAG3, BANF1, BATF3, BCL2L13, BCL3, BCLAF3, BCR, BDH2, BEST1, BEST2, BID, BIK, BIN1, BLACAT1, BLM, BLVRB, BMF, BMPER, BMPR1B, BNC2, BNIP3, BOLL, BRCA1, BRCA2, BTBD19, BTK, C10orf90, C12orf57, C13orf46, C14orf119, C17orf78, C19orf25, C19orf85, C1orf226, C20orf202, C3orf70, C5orf47, C7orf33, CA2, CABLES2, CACHD1, CACNA1A, CADM2, CALB1, CALCB, CAMK2A, CAMK2N1, CAMP, CAND2, CAPN14, CAPN5, CARMIL1, CARS1, CASKIN1, CASP8AP2, CATSPERT, CAV1, CAVIN1, CAVIN3, CBFA2T3, CBR1, CBX5, CBY1, CCDC116, CCDC122, CCDC134, CCDC144A, CCDC149, CCDC154, CCDC170, CCDC171, CCDC25, CCDC28B, CCDC39, CCDC40, CCDC69, CCDC78, CCDC8, CCDC83, CCER2, CCIN, CCL3, CCL3L3, CCN4, CCNP, CCR2, CCT6B, CD177, CD247, CD33, CD40, CD44, CD72, CD81, CDC25C, CDC34, CDC42EP1, CDC45, CDCA7L, CDK1, CDK20, CDK5, CDK5RAP1, CDKL3, CDKN1A, CDKN1B, CDKN2C, CDON, CELF4, CENPE, CENPI, CENPX, CEP250, CEP55, CERK, CERS3, CERS5, CES1, CES3, CES4A, CETP, CFAP20DC, CFAP210, CFAP43, CFAP57, CFAP90, CFAP97D1, CFD, CGAS, CGB3, CGB7, CGN, CHCHD10, CHCHD2, CHEK2, CHMP4B, CHRNB1, CHST3, CHST4, CHST6, CIRBP, CIT, CITED2, CKLF, CKMT2, CKS1B, CLBA1, CLCA4, CLDN1, CLDN10, CLDN20, CLEC12A, CLEC1B, CLEC2D, CLGN, CLIC2, CLMB, CLTRN, CLU, CMAS, CMBL, CNGA1, CNIH2, CNIH4, CNNM2, CNPY2, CNR1, COL11A2, COL1A2, COL3A1, COL4A1, COL4A2, COL5A1, COL6A3, COL9A1, COL9A2, COMT, COPZ2, CORIN, COX17, CPA5, CPAMD8, CPE, CPNE2, CPXM1, CRACR2B, CREB3L3, CREBBP, CRELD2, CRIP1, CRMP1, CRYAB, CRYBA1, CSH1, CSNK1E, CST4, CSTA, CSTB, CSTF3, CTDNEP1, CTSH, CUL1, CXCL12, CYB5R3, CYB5R5, CYBRD1, CYP24A1, CYP27B1, CYP2C19, CYP4V2, CYSLTR2, DAAM2, DACH2, DACT1, DACT2, DAD1, DAO, DAXX, DCAF4L1, DCN, DCTPP1, DCXR, DDC, DDIT3, DDIT4L, DDRGK1, DDX17, DDX49, DDX6, DENND2A, DENND6A, DEPDC7, DGCR6L, DIO2, DKK1, DLEC1, DLGAP5, DLK1, DLL1, DMC1, DMTN, DNAH9, DNAI1, DNAJB5, DNAJC4, DNAJC5B, DNAL4, DNLZ, DNM1, DNMBP, DNMT3B, DOCK11, DOK5, DPEP2NB, DPPA4, DPY19L1, DPYSL3, DRC1, DRG1, DRP2, DTNA, DTNB, DUSP16, DUSP5, DUSP6, DUSP7, DYNC2H1, DYNC2I1, DYNC2I2, DYNLT2, DYSF, E2F5, EAF2, EBI3, ECHDC3, EDEM2, EDF1, EDN1, EEIG2, EEPD1, EFCAB14, EFNA5, EGR1, EHBP1L1, EHHADH, EIF2B2, EIF3D, EIF3L, EIF4A3, EIF4ENIF1, ELF3, ELOVL2, EMG1, EMP3, ENDOD1, ENHO, EP300, EP400, EPB42, EPHA1, EPO, ERCC6L, ERN2, ERVW-1, ESYT3, ETFB, ETFBKMT, ETV4, ETV5, EVC, EVPL, EXOSC4, EYS, F10, F12, F2, FA2H, FAF1, FAM110A, FAM111B, FAM117B, FAM13C, FAM156A, FAM162B, FAM185A, FAM221A, FAM222A, FAM228B, FAM47C, FAR2, FARP1, FASLG, FASN, FASTK, FBLN1, FBLN5, FBN2, FBXL14, FBXL16, FBXL17, FBXO17, FBXO2, FBXO24, FBXO27, FBXO4, FBXO44, FBXO6, FCGRT, FCHO1, FDPS, FDXACB1, FERMT1, FERMT3, FEZ1, FGF17, FGF4, FGGY, FHL1, FILIP1, FIS1, FKBP10, FKBP11, FKBP2, FLAD1, FLRT3, FLT3LG, FLT4, FLYWCH1, FMO4, FMOD, FN1, FNDC7, FOLR1, FOXA1, FOXI3, FOXRED1, FRAT1, FREM1, FRRS1, FRY, FSBP, FSTL3, FSTL5, FZD10, FZD5, FZR1, GABRE, GABRG2, GABRG3, GAD1, GADD45GIP1, GADL1, GAL, GALM, GALNT16, GAMT, GAP43, GAS6, GAST, GATM, GBA3, GBP2, GBP4, GCAT, GCM2, GEM, GET4, GFAP, GFER, GFI1B, GGA1, GGH, GH2, GHR, GIMAP4, GJD3, GLI1, GLI3, GLI4, GLT1D1, GLUD2, GLYCTK, GMNN, GNB1L, GNB2, GNG11, GPAA1, GPC1, GPC3, GPC4, GPCPD1, GPR157, GPR20, GPRC5A, GPRC5C, GPX2, GPX4, GRAP2, GRB7, GRIP2, GRK3, GRM4, GSDMB, GSTA2, GSTA3, GSTCD, GSTM1, GSTM5, GSTO1, GSTT2B, GULP1, GXYLT2, GZMM, H2AC11, H2AJ, H2AX, H2BC8, H2BC9, H3-4, H3C4, H4C11, H4C5, H4C9, H6PD, HABP2, HACD4, HAL, HAS2, HBB, HDGFL1, HEATR4, HELZ2, HEPHL1, HESX1, HEY2, HHLA1, HIC2, HIKESHI, HIRA, HIVEP1, HJURP, HLA-C, HLA-DMB, HMGB3, HMGN2, HMMR, HNF1B, HNRNPAB, HNRNPL, HNRNPU, HOXB9, HPD, HPN, HRC, HS3ST1, HS3ST3A1, HSCB, HSD11B1L, HSD17B6, HSD17B8, HSPA12A, HSPA6, HSPBAP1, HSPE1, HSPG2, HVCN1, IDH1, IDI1, IFNGR2, IFNL2, IFT27, IFT38, IGFBP4, IGFBPL1, IGSF5, IL10RB, IL12A, IL16, IL17B, IL17C, IL17RB, IL2RB, IL36B, IL36G, IMPA2, INAFM2, ING2, INSIG1, IQCN, IRF1, IRGC, IRS4, IRX3, IRX4, ISX, ITFG1, ITGA3, ITIH5, ITM2A, ITM2B, IZUMO1R, JADE2, JAG1, JCAD, JPH1, JRKL, JUN, KANTR, KAT8, KBTBD12, KCND2, KCNK12, KCNN2, KCNV1, KCTD7, KHDC3L, KIF15, KIF17, KIF18A, KIF20B, KIF23, KIF24, KIF2C, KIF7, KIFC1, KIT, KITLG, KLC1, KLF3, KLF7, KLHL14, KLK8, KLRD1, KLRG2, KNDC1, KNL1, KNSTRN, KRCC1, KRT12, KRT222, L1TD1, L3MBTL2, L3MBTL3, LAGE3, LAMTOR4, LAP3, LBH, LBP, LCMT1, LCN8, LDB3, LEKR1, LEMD1, LEP, LGALS1, LGALS9, LGI4, LGMN, LGR5, LGSN, LHX4, LIMCH1, LIN7A, LIPC, LIPF, LMLN, LONP1, LOXHD1, LOXL2, LRATD1, LRFN3, LRFN5, LRRC15, LRRC3, LRRC39, LRRC66, LRRK2, LRRTM1, LRRTM4, LSM10, LSM4, LSMEM1, LTBP1, LTBP2, LTBP3, LURAP1L, LUZP2, LY6S, LY9, LYPD5, LYPD6B, LYPLAL1, MACROD1, MAD2L1, MADD, MAF, MAG, MAGEA8, MANEA, MANF, MAP10, MAP3K1, MAP3K19, MAP3K8, MAPK1, MAPK12, MAPK3, MAPK4, MARCHF1, MCAT, MCF2, MCF2L, MCM3AP, MCM5, MCUR1, MDFIC, ME2, MEIOC, MEIS1, MESD, MFAP3L, MFGE8, MFSD12, MGAT1, MGAT4C, MGLL, MGST1, MICAL3, MICALL1, MICB, MIEF1, MIOX, MISP3, MMP11, MMP15, MND1, MOCOS, MORC2, MORN4, MPP2, MPV17L2, MRM1, MROH5, MRPL16, MRPL24, MRPL39, MRPL4, MRPL55, MRPS11, MRPS34, MSH4, MSMO1, MSX1, MT-CO3, MT-ND3, MTNR1B, MTRES1, MUC16, MUC4, MVB12A, MVD, MXRA8, MYH14, MYH7B, MYL9, MYO1F, MYOC, MYOM3, MYORG, MYOZ3, MZB1, MZT2B, NAA38, NAA80, NAAA, NAB2, NAGK, NANOG, NBEAL1, NBPF12, NCF4, NCR1, NDC1, NDRG2, NDUFA6, NDUFB10, NDUFB7, NDUFV3, NEB, NEFM, NEIL2, NEIL3, NEK1, NEK2, NEMP1, NEURL1, NEURL3, NFIL3, NFILZ, NHLRC4, NID2, NIPAL2, NIPSNAP1, NKAIN3, NKD2, NKX1-2, NKX6-1, NLRX1, NMRK1, NMRK2, NOD1, NOL12, NOS2, NOXA1, NPIPB2, NPPC, NQO2, NR1D1, NR1I3, NR2F6, NR3C1, NR4A1, NR4A3, NRG3, NRM, NRP2, NRXN2, NSFL1C, NSMCE4A, NT5C, NT5C1A, NT5M, NTHL1, NUBP2, NUCKS1, NUDT1, NUDT17, NUDT8, NUP153, NUP50, NXF3, NXPH3, OAF, OBSL1, OGFR, OLFML3, OPHN1, OPN5, OR2F1, OR52H1, OR5AU1, ORC3, OTOG, OTUD1, OTUD6A, OXGR1, P2RX3, P2RX4, P2RX5, P2RY2, PABIR3, PACS2, PADI2, PAEP, PAIP2B, PAK1, PANX2, PAQR7, PARP10, PARP12, PARP4, PARP8, PARVB, PATZ1, PBX1, PCDH10, PCDH11X, PCMTD2, PCYOX1L, PDCD4, PDE2A, PDE5A, PDE7B, PDGFA, PDGFRA, PDK3, PDK4, PDPN, PDXP, PDZRN3, PEF1, PES1, PFKP, PGGHG, PGLS, PHACTR1, PHB2, PHF10, PHF21B, PHF24, PHF5A, PI4K2B, PICK1, PIK3CA, PIM3, PIN4, PISD, PIWIL3, PKD2, PLAC1, PLAU, PLCD1, PLD3, PLD4, PLD6, PLEKHG1, PLEKHN1, PLK1, PLP1, PLTP, PMAIP1, PMM1, PNPLA1, PNPLA3, PNPO, PODXL, POLA2, POLDIP3, POLR2F, POLR2L, POLRMT, POP7, POPDC3, POU2AF1, POU5F1, PPM1N, PPOX, PPP1R18, PPP1R26, PPP1R3E, PPP1R3G, PPP4C, PPP4R4, PRAME, PRAMEF12, PRCD, PRDM16, PRDX2, PRDX5, PRELP, PRICKLE1, PRKCQ, PRMT2IP, PRODH, PRORP, PROX1, PRR14L, PRR15L, PRR16, PRR5, PRRT2, PRSS35, PRX, PSD3, PSIP1, PSMD9, PSMG3, PSTPIP1, PTAFR, PTGDR2, PTGIS, PTHLH, PTPDC1, PTPRD, PTPRQ, PTPRR, PTX4, PUS1, PWWP2A, PXDN, PXMP4, PYGO1, PYY, QTGAL, R3HDM4, RAB20, RAB26, RAB32, RAB33A, RAB3IL1, RAB40B, RAB44, RAB9B, RABAC1, RABL6, RAC1, RAC3, RAD51, RAD51C, RAG1, RAN, RANBP1, RANGAP1, RAP1GAP, RAPGEF3, RASSF9, RBKS, RBPMS2, RBX1, RCC1, REST, RETREG1, REXO2, RFLNA, RFWD3, RGL4, RGPD8, RGS1, RGS5, RGS8, RGS9, RHBDD3, RHNO1, RHOJ, RHOXF1, RHPN1, RIPOR3, RIPPLY3, RLBP1, RMDN1, RMI2, RNASEK, RNF126, RNF128, RNF138, RNF141, RNF19B, RNFT2, ROPN1B, RORA, RORC, RPA1, RPGRIP1, RPS19BP1, RPS6KA1, RRAGD, RRBP1, RRM2, RRP7A, RSPH1, RTBDN, RTCB, RTKN2, RTL5, RTL6, RTL9, RTN2, RTN4, RYBP, RYR2, S100A9, S100P, S1PR3, SACK1F, SACK1H, SAMD4A, SAMM50, SAP130, SARDH, SAXO2, SAXO6, SCLY, SCN8A, SDCCAG8, SDF2, SDF2L1, SDR16C5, SDR9C7, SECTM1, SEL1L3, SELENON, SELENOO, SELENOW, SELPLG, SEMA3G, SEMA5A, SEPTIN10, SEPTIN14, SERF2, SERINC2, SERP2, SERPINB7, SERPINE2, SERPING1, SERTAD1, SERTAD3, SESN2, SFI1, SFMBT2, SGCD, SGPP2, SH2D2A, SH2D3C, SH2D4A, SH2D5, SH3BP1, SHC4, SHISA2, SIRPB2, SIRT5, SIVA1, SKA1, SLA, SLC13A3, SLC14A1, SLC16A11, SLC16A13, SLC16A2, SLC16A5, SLC17A2, SLC17A7, SLC22A31, SLC24A2, SLC25A1, SLC25A17, SLC25A18, SLC25A19, SLC25A29, SLC25A42, SLC25A45, SLC25A46, SLC25A48, SLC29A1, SLC2A12, SLC2A14, SLC35E4, SLC52A3, SLC60A2, SLC6A2, SLC6A3, SLC7A11, SLC7A14, SLC7A3, SLC8A2, SLC8A3, SLCO1A2, SLFN5, SLIRP, SLITRK4, SLX9, SMAD1, SMARCA1, SMARCB1, SMC4, SMCO3, SMIM1, SMIM14, SMIM3, SMIM43, SMNDC1, SMOC2, SNRPC, SNRPD3, SNTB1, SNU13, SNX31, SNX32, SORBS1, SORBS2, SOWAHC, SOX7, SP7, SPACA9, SPATA2, SPATA31A1, SPATA31A6, SPATA6, SPATS1, SPC24, SPCS1, SPDEF, SPDYC, SPEN, SPHK1, SPMIP5, SPOCK1, SPON1, SPON2, SPRR2D, SPRY4, SREBF1, SRGAP1, SRGAP3, SRRD, SSH1, SSPN, SSR3, ST13, ST3GAL1, ST3GAL2, ST6GALNAC3, STAB1, STARD10, STEAP1, STN1, STX5, STYXL1, SULT1C4, SULT1E1, SURF6, SV2C, SVOPL, SYNE3, SYNPO2, SYT14, SYT2, SYT4, SYTL2, SYTL4, TAC4, TACC3, TACR2, TAF12, TAFA1, TAMALIN, TAP1, TAP2, TAS1R1, TAS2R19, TBC1D22A, TBC1D24, TBC1D8B, TBCD, TBL1Y, TBX1, TCAF1, TCEA2, TCEAL8, TCF24, TCF4, TCF7, TCTN1, TDO2, TDRD12, TEDC1, TEKT5, TENM4, TENT5C, TERT, TESK1, TET3, TEX14, TFAP2B, TFF1, TFPI2, TGFA, TGFBI, TGM2, THAP10, THAP8, THEM5, THNSL1, TICAM1, TIGD5, TIMM8A, TJP1, TK1, TLCD2, TLCD3A, TLCD4, TLE2, TLE6, TLR1, TLR5, TM4SF1, TMEFF2, TMEM117, TMEM121, TMEM121B, TMEM129, TMEM132B, TMEM14C, TMEM170B, TMEM184B, TMEM191C, TMEM204, TMEM205, TMEM215, TMEM232, TMEM236, TMEM255B, TMEM265, TMEM37, TMEM54, TMEM74, TMEM8B, TMEM9, TMEM91, TMPO, TMPRSS11F, TMPRSS12, TMTC1, TMUB1, TNFRSF10A, TNFSF4, TNRC6B, TNS1, TOM1, TOMM22, TOP1, TP53INP2, TPCN2, TPGS1, TPPP, TPPP3, TPRG1L, TPST2, TRAM1L1, TRAPPC4, TRAPPC5, TRAPPC6A, TREM1, TRHDE, TRIB2, TRIM13, TRIM46, TRIM55, TRIM60, TRIM8, TRIM9, TRIOBP, TRMT112, TRMT2A, TRMU, TROAP, TRPC6, TRPM5, TSACC, TSEN2, TSLIG3C, TSPAN13, TSPAN15, TSPAN8, TSPO, TSPOAP1, TSPY1, TSPY2, TSPY3, TSSK4, TTC33, TTC7B, TTC8, TTL, TTLL1, TTLL12, TTR, TTYH1, TTYH2, TUBA8, TUBB4A, TUBB4B, TUG1, TVP23A, TWIST2, TWSG1, TXN2, TXNIP, TXNRD2, TYMP, TYRP1, TYW3, UBB, UBE2C, UBE2L3, UBE2L6, UBE2M, UBL4A, UBL7, UFD1, ULBP1, UQCC4, UQCR10, UQCRHL, USF2, USHBP1, USP31, USP44, UST, VARS1, VARS2, VAT1, VCAN, VENTX, VMAC, VPS28, VRTN, VSNL1, VWA5A, VWF, WAPL, WDR18, WDR31, WDR35, WDR59, WDR72, WNT10B, WNT2B, WNT3, WNT3A, WNT7A, WNT9A, WRNIP1, XAGE3, XRCC6, XTBD1, XYLB, XYLT1, YIPF4, YWHAH, YY2, ZBTB2, ZBTB20, ZBTB26, ZBTB5, ZBTB8B, ZC2HC1C, ZC3H12C, ZC3H13, ZC3HAV1, ZDHHC13, ZDHHC23, ZFAND2A, ZIC3, ZMAT5, ZNF117, ZNF182, ZNF185, ZNF250, ZNF277, ZNF280A, ZNF280B, ZNF319, ZNF324B, ZNF365, ZNF367, ZNF423, ZNF438, ZNF484, ZNF487, ZNF488, ZNF516, ZNF521, ZNF547, ZNF552, ZNF555, ZNF558, ZNF608, ZNF639, ZNF691, ZNF696, ZNF70, ZNF703, ZNF705A, ZNF718, ZNF724, ZNF726, ZNF775, ZNF780A, ZNF792, ZNF804A, ZNF81, ZNF862, ZNHIT1, ZNHIT3, ZNRD2, ZRANB1, ZSWIM9

Column: CTM2-15-e70326-s007.xlsx-T16_D8_CTB-Unnamed_4
Genes (1018): AADAC, AADACL3, ABCB4, ABCC9, ABCG4, ABITRAM, ABLIM3, ACAP1, ACAP3, ACBD4, ACCS, ACOT13, ACSL6, ACTR3C, ADAM15, ADAM21, ADAM28, ADAM32, ADAMTS16, ADAMTS7, ADGRA2, ADGRD1, ADGRF3, ADGRG2, ADHFE1, AEBP1, AFAP1L2, AFDN, AFF4, AKR1E2, AKT1S1, AKT2, ALG2, ALKBH5, AMBN, AMPD1, ANGPT4, ANK2, ANKRD36, ANKRD42, ANKRD52, ANO9, ANOS1, ANTXR1, AOC2, APOBEC2, APOBEC3G, ARHGAP1, ARHGAP11B, ARHGAP23, ARHGAP40, ARHGEF10L, ARHGEF11, ARHGEF4, ARL15, ARL4A, ARMCX2, ARMCX4, ARSF, ARSL, ASAP1, ASCC3, ATAD3C, ATOSB, ATP10B, ATP11A, ATP1A3, ATP2A2, ATP5F1E, ATP5MK, ATP6V0A2, ATP6V1C2, ATP8A1, ATXN1, AUTS2, AVIL, B3GNT4, B4GALNT1, BAALC, BAIAP3, BAZ1A, BAZ2A, BBS5, BCL9L, BCORL1, BCS1L, BDNF, BDP1, BEND6, BHLHA15, BHLHE41, BLTP2, BNC1, BOC, BRI3, BRWD3, BSN, BTBD19, C10orf90, C11orf24, C18orf32, C19orf47, C1orf105, C2, C2CD2L, C2orf81, C8orf88, CACNG4, CADPS2, CALB2, CAMK4, CAMTA2, CAPS2, CARD11, CARD14, CARD9, CARM1, CASKIN1, CASP4, CASZ1, CATSPERE, CATSPERG, CBL, CCDC144A, CCDC146, CCDC150, CCDC159, CCDC184, CCDC186, CCDC30, CCDC38, CCDC60, CCDC62, CCDC73, CCDC74B, CCDC80, CCND1, CCNE1, CCR3, CD101, CD109, CD24, CD33, CD58, CD83, CD9, CDC42EP1, CDK19, CDKN1A, CDKN2C, CEP112, CEP290, CERK, CFAP45, CFAP91, CFAP96, CGREF1, CHERP, CHMP4A, CHP2, CHRD, CHRNA5, CHST6, CHUK, CIC, CIITA, CITED2, CLCN6, CLN8, CLTCL1, CLUH, CLVS1, CNIH3, CNKSR2, CNN2, CNOT3, CNTD1, CNTNAP4, COA6, COL10A1, COL3A1, COL4A3, COL9A2, COMMD6, CORIN, CORO6, COX17, CPEB4, CPLX2, CREBBP, CRIPTO, CRTC2, CRTC3, CRYAB, CSPP1, CSTF3, CTAG2, CUL7, CUL9, CX3CR1, CYP19A1, CYP1B1, CYP2F1, DACH1, DAGLA, DCAF4L1, DCX, DDN, DDR2, DDX4, DDX47, DENND3, DENND6B, DESI2, DGAT1, DHX33, DISP2, DLGAP1, DLGAP3, DLL4, DLX2, DMD, DNAH11, DNAH8, DNAJC2, DNAJC5, DNASE1L3, DNHD1, DNM1, DNMT3B, DOCK3, DOT1L, DRAM1, DRAXIN, DSC3, DSE, DSG1, DUOX1, DUSP28, DUSP5, DUSP6, DVL3, DZIP1, EDARADD, EEF1D, EEIG2, EFHD2, EFR3B, EIF2B5, EIF2S3B, EIF5A, ELAVL2, EML6, ENDOD1, ENOX1, EPHA2, EPN1, EPPK1, ERAP1, ERBIN, ERC2, ERF, ETS1, EVI2B, EVI5, EZHIP, FAM110A, FAM133A, FAM171A1, FAM209B, FAM20A, FAM227A, FAM3C, FAM43A, FASN, FBLN1, FBXL18, FBXL19, FBXL2, FERMT3, FEZ1, FGD2, FHIP1B, FHL1, FIGNL2, FILIP1, FKBP10, FLG, FLNA, FLNB, FMN1, FN3K, FNBP1, FOS, FOSB, FOXO3B, FSBP, FSTL5, FTCDNL1, FUT9, FZD3, GABRA3, GABRB1, GABRG2, GAGE13, GASK1A, GATA5, GATM, GBP2, GCNT7, GFOD1, GGT5, GJA5, GJB2, GLA, GLB1L2, GLCCI1, GLDC, GLRA3, GLRX, GLRX5, GLT1D1, GMNC, GNAI1, GNAO1, GNB4, GOLGA4, GOLGB1, GOSR1, GPC1, GPNMB, GPR171, GPR18, GPR3, GPR4, GPR75, GPR85, GPRASP2, GPRIN3, GRAMD1B, GRAMD4, GRID2IP, GRIN2A, GRINA, GRK5, GRM3, GSK3B, GSPT2, GSR, GTF2F2, GTF2I, GUCA1A, GYS2, H1-2, H2BC15, H3-4, H3-7, H3C2, H3C3, H3C4, H4C8, HABP2, HAS2, HAUS2, HAUS6, HECTD2, HEPHL1, HES2, HHEX, HHLA1, HIF3A, HIVEP3, HLA-C, HLA-DMA, HLA-DRB1, HLA-DRB5, HOXB13, HPGD, HRH1, HSPA12B, HTRA2, HTRA4, ICAM5, IDNK, IGBP1C, IGFBP3, IL16, IL17RE, IL27, INCENP, INKA2, INPP1, INPP4B, IP6K1, IQUB, IRF2BP2, IRS1, ITGA2, ITLN2, ITPR1, JAG1, JAM2, JPH1, JSRP1, JUN, KASH5, KATNAL2, KCNAB2, KCNG1, KCNH1, KCNH8, KCNJ15, KCNJ8, KCNK12, KCNMB3, KCNQ5, KCTD4, KDM5C, KDM6B, KGD4, KHDRBS3, KIAA1217, KIAA1614, KIF26B, KIF5C, KITLG, KLF4, KLHL13, KLHL31, KLRG1, KMT2B, KMT2D, KRT10, KRT17, KRT9, L1TD1, L3MBTL3, LAMA5, LAPTM5, LARP1, LATS1, LCA5L, LCP1, LCTL, LDB1, LETM2, LHX2, LIPG, LMO2, LMTK1, LOXL4, LRFN4, LRGUK, LRP1, LRP1B, LRRC3, LRRC39, LRRC8E, LRRN1, LRRN4, LUZP4, LY6G5C, LYN, LYRM7, LZTS2, MAB21L3, MACC1, MAGEA10, MAGEA11, MAGEA9B, MAP3K11, MAP3K7CL, MAP4K1, MAPK13, MAPK8, MAPK8IP2, MARCHF3, MARCO, MATN2, MBD5, MBD6, MCOLN2, MED26, MEGF8, MEIKIN, MEIS3, METTL21C, MICAL2, MID1, MIX23, MKI67, MRGPRX1, MRPL33, MS4A15, MSX2, MT-CO2, MT-CO3, MT-CYB, MT-ND1, MT-ND2, MT-ND3, MTHFS, MTNAP1, MTNR1A, MUC20, MUC4, MYBPHL, MYCBPAP, MYL9, MYLIP, MYO16, MYO1B, MYO1F, MYOCD, N4BP2, N4BP2L1, NACAD, NACC1, NACC2, NBEA, NBEAL2, NBPF14, NBPF6, NCAN, NCF4, NCKAP5L, NCMAP, NCOR2, NDOR1, NDUFB1, NDUFC2, NEB, NECAB1, NECTIN1, NEFL, NEFM, NEGR1, NEK5, NEU1, NEURL2, NF1, NFE2L3, NFKBIZ, NHLRC3, NIBAN2, NIPSNAP3B, NKD2, NLRC3, NOP14, NPAS1, NPC1L1, NPR2, NR2E3, NR3C2, NR4A3, NRIP1, NRIP3, NRXN2, NSD1, NT5E, NT5M, NUAK1, NYX, OAZ3, OC90, OCIAD2, ODC1, OGN, OMD, ONECUT2, OPRK1, OR10A6, OR10D3, OR3A3, OR52E5, OR5H1, OR5P2, OR8D1, OR8D2, OSMR, OST4, P2RX7, P2RY13, P4HA3, PAGE2, PAK4, PALS2, PARP11, PARP3, PARVB, PAX5, PCBP1, PCBP3, PCDHAC1, PCDHGC3, PCGF1, PCNX3, PCNX4, PCSK1N, PCSK5, PDE11A, PDGFD, PEDS1, PELI3, PELP1, PER1, PES1, PEX3, PGM1, PGPEP1L, PHACTR1, PHC1, PHLDB1, PICALM, PID1, PIK3AP1, PILRA, PIP4P1, PIWIL3, PKHD1, PKHD1L1, PLA2G2A, PLAAT3, PLAAT5, PLAC8L1, PLAGL1, PLBD2, PLCXD2, PLD5, PLEC, PLEKHA6, PLEKHH2, PLIN5, PLN, PLP1, PLSCR2, PLTP, PLXNA2, PLXNC1, PM20D1, PNMA8A, POFUT2, POLB, POLH, POLR2J3, POM121, POSTN, POTEE, POTEF, POU2F2, POU6F1, PPP1R26, PPP1R9B, PPP2R5E, PPP4R3C, PRAMEF12, PRDM1, PRDM16, PRG4, PRKCA, PRKCG, PROCR, PROKR1, PRPF19, PRPH2, PRR12, PRR22, PRR23A, PRR23E, PRR36, PRR5L, PRRC2A, PRRT1B, PRRT3, PRUNE2, PSMA8, PTN, PTPN1, PTPRZ1, PTRHD1, PXDC1, RAB12, RAB17, RAB24, RAC1, RAC2, RAD1, RAD9B, RAI14, RALBP1, RALGAPA1, RALGAPA2, RAPGEF3, RARA, RASGEF1B, RAVER2, RBM25, RBM33, RBM44, RBMXL1, RBMY1A1, REXO4, RFPL4B, RGS2, RHBG, RHOB, RHOH, RHOXF1, RIBC2, RIC3, RILP, RIMKLA, RIMS4, RIPK4, RMDN2, RNF112, RNF17, RNF183, RNF217, RNF222, RNF32, RNPC3, ROBO3, RP2, RPL17, RPL38, RPLP0, RPS12, RPS20, RPS26, RPS27L, RPS6KA4, RPSA2, RRAD, RRBP1, RRH, RRP36, RTL6, RTP3, RWDD1, S100A14, SAMD12, SAMD15, SAP30, SAT1, SATB2, SAXO2, SBK1, SCAMP4, SCAMP5, SCAND3, SCEL, SCN11A, SCN5A, SCRN1, SCUBE2, SDF4, SEC61B, SELENOI, SEMA4G, SENP7, SEPTIN9, SERINC2, SERP2, SERPINB9, SF1, SF3B6, SFT2D2, SH2D2A, SH2D7, SH3GL1, SHB, SIGLEC14, SIGLEC5, SIGLEC6, SIPA1L1, SIRPB2, SLC10A4, SLC12A5, SLC16A2, SLC25A12, SLC25A16, SLC25A53, SLC26A7, SLC2A6, SLC30A4, SLC30A8, SLC35F1, SLC44A4, SLC46A3, SLC4A2, SLC4A4, SLC4A5, SLC6A12, SLC6A6, SLC7A10, SLC9A1, SLCO1A2, SLFNL1, SMARCD1, SMC4, SMIM17, SMIM43, SNAPC4, SNCAIP, SNF8, SNX25, SOX7, SPACA6, SPAM1, SPATA20, SPATA31G1, SPATS1, SPHK2, SPHKAP, SPMAP2L, SPON1, SPRY1, SPSB4, SRGAP3, SRM, SRP19, SRRM2, ST3GAL5, ST6GALNAC3, ST8SIA4, ST8SIA5, STARD5, STEAP2, STEAP3, STK17A, STK32B, STOML3, STOX1, STX3, STX8, SUFU, SULT2A1, SUPT6H, SYBU, SYN2, SYNPO, SYT1, SYT12, SYT14, SYT2, SYT3, SYTL1, TAF11, TAF11L11, TAS2R31, TBCA, TBKBP1, TBP, TBX20, TCF20, TCF24, TCF7, TCHH, TCL1A, TCP11L2, TDRD12, TDRD6, TECTB, TENT5C, TET3, TFDP3, TFE3, TFF1, TGFB1, THAP10, THBS4, THY1, TICAM1, TIGD5, TIMP4, TKTL2, TLE7, TLN1, TMA7, TMEM117, TMEM132B, TMEM171, TMEM184A, TMEM225B, TMEM229B, TMEM245, TMEM266, TMEM41A, TMEM54, TMEM62, TMEM63B, TMEM72, TMEM8B, TMEM91, TMPRSS3, TMPRSS4, TMT1A, TMTC1, TMUB1, TNFRSF21, TNFRSF8, TNIP1, TNKS2, TOMM40, TOMM7, TOR1B, TOR3A, TPH1, TRAM1L1, TRHDE, TRIM5, TRIM52, TRIM71, TRIP6, TRPM1, TRPM7, TRPV3, TSLIG2, TSPAN14, TSPAN8, TSPOAP1, TSPY1, TTLL7, TUBA8, TXNRD3, TYMP, UBAP1L, UBE2Z, UBE3C, UBQLN1, UBR1, UBR4, UCP2, UGT8, UNC5B, UNC93B1, USP2, USP34, VANGL2, VGLL3, VHL, VILL, VIPR1, VN1R1, VPS13B, VWA7, VWCE, WASHC2A, WDR5B, WFS1, WHRN, WIPF3, WIZ, WNK1, WNT16, WNT2B, WNT5A, WSB1, XDH, XPO4, XPO5, XRRA1, XYLT1, YME1L1, YPEL2, YPEL4, YY2, ZBED11, ZBED8, ZBTB42, ZBTB7A, ZDHHC11, ZDHHC19, ZFP14, ZFP2, ZFP36L1, ZFR2, ZIM2, ZMAT3, ZNF107, ZNF142, ZNF205, ZNF208, ZNF225, ZNF311, ZNF324, ZNF333, ZNF35, ZNF37A, ZNF385A, ZNF385B, ZNF397, ZNF442, ZNF444, ZNF470-DT, ZNF471, ZNF491, ZNF502, ZNF573, ZNF594, ZNF618, ZNF625, ZNF669, ZNF699, ZNF711, ZNF714, ZNF746, ZNF770, ZNF787, ZNF792, ZNF800, ZNF845, ZNF862, ZNF865, ZNRD2, ZSCAN23, ZYX

Column: CTM2-15-e70326-s007.xlsx-T16_D8_EPI-Unnamed_4
Genes (1246): AADACL2, AADACL3, ABCA12, ABCA2, ABCD1, ABCG1, ABCG4, ABHD16B, ACBD4, ACBD7, ACER3, ACSL3, ACSS1, ACTA2, ACTN2, ACVR1C, ADAMTS3, ADAMTS4, ADAMTS5, ADGRD1, ADGRE1, ADGRG2, ADIPOR2, ADRA2C, ADRB2, ADTRP, AEN, AGAP5, AGAP9, AGER, AGL, AGMO, AGPAT2, AHNAK2, AICDA, AKAP12, AKAP5, ALDH1A1, ALDH1A2, ALG1L2, ALPG, ALPK1, ALPP, ALYREF, AMN, ANGPT1, ANKRD1, ANKRD13D, ANKRD18B, ANKRD35, ANO4, ANP32A, ANXA2, AOX1, AP3S2, APH1B, APOE, AQP3, AQP7, ARC, AREG, ARGFX, ARHGAP11B, ARHGAP40, ARL14EPL, ARL4AP5, ARL4D, ARL8B, ARSI, ASB18, ASCL2, ASIC1, ASIC3, ASXL3, ATG3, ATOH8, ATP11A, ATP2A2, ATP4B, ATP5PF, ATP6V0B, ATP7A, AXL, B3GALNT1, B3GALT4, B4GALNT2, BAAT, BAHCC1, BAMBI, BATF3, BBOX1, BCAN, BCAS1, BCAT1, BCL2L2, BCL2L2-PABPN1, BCL6B, BECN2, BEND5, BEND7, BIK, BMERB1, BMP1, BOLL, BPIFB4, BSG, BST2, BTN2A2, BTNL8, BTRC, BUD31, C11orf16, C11orf71, C11orf87, C16orf96, C17orf100, C19orf84, C1R, C20orf204, C3, C3orf80, C5, C5orf46, C8orf33, CA2, CABP1, CACNA1B, CACNB3, CACNG5, CACNG8, CADM3, CALCR, CAMK2N1, CAPN13, CAPS, CARF, CARMIL3, CASZ1, CATSPERQ, CATSPERT, CCDC110, CCDC13, CCDC148, CCDC158, CCDC166, CCDC187, CCDC190, CCDC33, CCDC39, CCDC73, CCDC78, CCDC85A, CCL27, CCM2L, CCNA1, CCNB1IP1, CCNI2, CCR8, CCT8, CD101, CD177, CD200R1, CD226, CD248, CD320, CD3E, CD9, CDC20, CDC42EP5, CDH26, CDK3, CDKL3, CEACAM19, CELF6, CEND1, CEP85L, CERS1, CFAP100, CFB, CFHR3, CH25H, CHADL, CHD1, CHGA, CHRNA10, CIART, CIDEC, CILP2, CKMT2, CLCF1, CLCN5, CLCNKA, CLDN11, CLDN19, CLEC12A, CLEC12B, CLEC2B, CLEC2L, CLEC4A, CLIC2, CLK1, CLSTN3, CNIH3, CNKSR3, CNNM1, CNTRL, COA5, COL11A2, COL14A1, COL23A1, COL6A6, CORT, COX6B2, CPHXL, CPHXL2, CPT1A, CRAMP1, CRPPA, CRTAC1, CSDC2, CSF1, CSGALNACT1, CST1, CTAGE6, CTBP2, CTNNA2, CTSF, CTSS, CTSV, CUL2, CXADR, CXCR4, CXCR6, CYBRD1, CYP26A1, CYP27A1, CYP27B1, CYP4A11, CYP4F22, DAP3, DAW1, DCAF13, DCDC1, DCDC2, DCPH1, DDX25, DEFB124, DENND2B, DENND3, DENND6B, DGAT2, DGKH, DHH, DIO2, DIRAS1, DKK3, DLL4, DMRTA2, DNAAF19, DNAH12, DNAH17, DNAI1, DNAI4, DNAJA1, DNAJB13, DNAJB7, DNAJC2, DNASE1L3, DNMT3L, DOK7, DPPA3, DPY19L2, DPYS, DPYSL5, DRC3, DRC9, DSC3, DSPP, DUS4L-BCAP29, DUSP28, DUXA, DUXB, DYRK3, DYRK4, EDARADD, EDN3, EDNRB, EEF1D, EEF2, EFEMP2, EFHC1, EGFL6, EGLN1, EID3, EIF1B, EIF3A, EIF3B, EIF4A2, EIF5A, ELAVL2, ELAVL4, ELF4, ELFN1, ELFN2, ELOVL3, ELOVL4, EMID1, EN2, ENDOD1, ENO1, ENOX1, EPB41L4A, EPHA7, EPHB4, EPHX4, EPM2A, ERAS, ESF1, ESPN, ESR2, ESRP1, ETDC, EXD1, EXO5, EXOC6, EXOSC10, EXOSC7, EYA4, F11, F11R, F2RL1, FABP3, FADS6, FAIM2, FAM107A, FAM13A, FAM149A, FAM151A, FAM156A, FAM186B, FAM228B, FAM229A, FAM240A, FAM43B, FAXDC2, FBLN5, FBP2, FBXO47, FBXO6, FBXW10B, FCRLB, FERMT3, FEZ1, FGF11, FGF21, FKBP10, FLRT3, FLVCR2, FMNL1, FMO4, FN3K, FNDC11, FNDC5, FNDC8, FOXJ1, FOXP2, FREY1, FRG2, FRG2C, FRS3, FRY, FSD2, FSIP1, FSTL4, FTCD, FTL, FUCA1, FUT1, FUT3, FXYD4, FZD1, FZD2, FZD7, FZD9, GABRA2, GABRA5, GABRE, GABRQ, GADD45B, GAL3ST1, GALNTL6, GAREM2, GATA3, GBA3, GBGT1, GBP1, GCGR, GCNT7, GCSAML, GDPD4, GFOD1, GFRA2, GGT5, GHRL, GJA1, GJA10, GJB1, GLUD1, GLUD2, GOLGB1, GPBP1L1, GPHRB, GPNMB, GPR12, GPR137B, GPR137C, GPR153, GPR155, GPR158, GPR162, GPR22, GPR45, GPR75, GRIA1, GRIK1, GRM2, GRM8, GRPEL1, GSC, GSTM5, GSTT2B, GTF2A2, GTF2IRD1, GUCY2C, GZF1, H1-10, H2AZ1, H2BC17, H2BC21, H2BC6, H2BN1, H3C12, H3C2, H3Y1, H3Y2, HAAO, HACD2, HAPLN4, HCAR2, HCAR3, HDX, HHEX, HIPK3, HJV, HK2, HLA-DMA, HLA-DOA, HLA-DQB1, HLA-DRB1, HLA-F, HNF1B, HNRNPA1L2, HNRNPA2B1, HNRNPCL1, HNRNPCL2, HNRNPH1, HOXA5, HOXC9, HOXD1, HPX, HRH2, HS3ST1, HS3ST5, HSD3B7, HSPA12A, HSPA12B, HSPG2, HTRA3, HUS1, HUWE1, HYOU1, IAH1, IAPP, ICAM1, IFITM1, IFITM5, IGDCC4, IGF1, IGFBP4, IGFBP6, IGSF10, IKZF3, IKZF4, IL11, IL20RA, IL6ST, IMP3, IMP4, IMPDH1, INMT, INTS6, IQCC, IQCM, IRAG1, ISG20, ISM1, ITLN2, ITPKA, ITPRIP, JAG2, JAM2, JMJD6, JPH3, KAZALD1, KCNAB2, KCNAB3, KCNIP2, KCNIP3, KCNJ1, KCNJ12, KCNQ2, KCNS1, KHDC1L, KIAA0232, KIF1A, KIF4B, KL, KLF17, KLF5, KLHDC10, KLHL35, KLK1, KLRB1, KLRF1, KLRG1, KLRG2, KRABD3, KRTAP19-8, KYNU, L1CAM, LACC1, LAMP3, LAMP5, LASP1NB, LAX1, LBX2, LCT, LEFTY2, LEKR1, LEMD1, LEUTX, LGALS9, LGR6, LGSN, LILRB5, LIME1, LIN28A, LINGO4, LLGL1, LMF1, LOX, LPGAT1, LPIN1, LRG1, LRIT3, LRP11, LRPAP1, LRRC25, LRRC32, LRRC38, LRRC56, LRRC69, LRRC71, LRRC8C, LRRC8E, LRRC9, LRRN3, LRRTM3, LRRTM4, LSM14B, LTF, LUZP1, LY6L, LYLDT1, LYPD1, LYPD6B, LZTS3, MACC1, MACROD2, MAGEA11, MAGIX, MAJIN, MAN2A2, MAP3K15, MAP3K3, MAP3K7CL, MARCHF11, MARCHF8, MARS1, MASP1, MAST1, MATN2, MATN3, MBD3L2, MBD3L2B, MBD3L3, MBD3L5, MBOAT2, MCF2L, MCL1, MCOLN2, MCOLN3, MED10, MEIS1, METRNL, MFN1, MGARP, MIER2, MIIP, MLANA, MLNR, MLXIPL, MMEL1, MMP11, MMP19, MMP25, MMRN2, MORN3, MPP3, MPZ, MPZL3, MRGPRX3, MRLN, MRPS12, MRPS25, MS4A1, MS4A12, MSANTD1, MSH4, MSL3, MSR1, MSS51, MT-CYB, MT1HL1, MTARC2, MTHFR, MTPN, MTTP, MTUS2, MX1, MX2, MXRA5, MXRA7, MYBL1, MYCL, MYH13, MYO15A, MYO1F, MYO1G, NAALAD2, NAMPT, NANOS1, NAP1L3, NAP1L5, NARS1, NAT16, NBPF15, NBPF20, NCAM2, NCLN, NDUFAF7, NEK11, NELL1, NETO1, NFAM1, NFASC, NFKBIA, NFKBIE, NHP2, NID2, NIPSNAP3A, NKD2, NKIRAS1, NKX2-4, NLRP13, NOBOX, NOL4, NOP16, NOS2, NPAP1, NPDC1, NPHS1, NPPC, NPR2, NPSR1, NPTX1, NPY1R, NR2C1, NR3C1, NR4A2, NRGN, NRXN1, NT5C1A, NTF4, NTN4, NUDT13, NUDT17, NUSAP1, OAS1, OAS2, OC90, ODC1, OLFM1, OR10A6, OR10G3, OR2AT4, OR2H2, OR51M1, OR6C2, OSGIN1, OSR2, OTOP3, OTX2, OVCH2, OVGP1, OVOL3, OXTR, P2RX2, P2RY1, PABPC4, PAG1, PAK5, PAN2, PARD3B, PARP16, PARP9, PAX6, PCBP4, PCDH7, PCDHGB4, PCDHGC3, PCF11, PCMT1, PCP4L1, PCYOX1L, PDCL3, PDE2A, PDE3A, PDE4C, PDGFRA, PDZD7, PEX5L, PFKFB3, PGM2, PHETA2, PHEX, PHF24, PHLDA2, PHOSPHO1, PI16, PIANP, PIH1D2, PIP5K1B, PIWIL2, PIWIL4, PLCG2, PLCXD2, PLCZ1, PLEK2, PLEKHA7, PLEKHB1, PLEKHB2, PLEKHM1, PLPP7, PLXNA3, PLXNB3, PNO1, PNP, PNPLA7, PNRC2, POLN, POP5, POU3F4, PPIF, PPM1M, PPP1R14C, PPP1R36, PPP1R3B, PPP2R5E, PPP4R3C, PRAME, PRAMEF1, PRAMEF10, PRAMEF11, PRAMEF12, PRAMEF13, PRAMEF14, PRAMEF15, PRAMEF19, PRAMEF20, PRAMEF26, PRAMEF27, PRAMEF4, PRAMEF5, PRAMEF6, PRAMEF7, PRAMEF8, PRAMEF9, PRCD, PRDM13, PRDX6, PRIMA1, PRKAG2, PRLHR, PRND, PROKR2, PRP4K, PRPSAP1, PRR13, PRR15, PRR20G, PRR29, PRSS21, PRSS23, PRSS41, PSAP, PSMB4, PSMD9, PSME4, PSTPIP1, PSTPIP2, PTAFR, PTGR1, PTP4A1, PTP4A3, PTPDC1, PTPN3, PTPRN, PUF60, PURA, PYGM, QRICH2, QTGAL, RAB30, RAB37, RAB38, RAB40A, RAB6B, RAD21, RAD21L1, RAD51D, RANBP2, RANBP3L, RANBP6, RAPH1, RARB, RASA3, RASAL1, RASD1, RBBP6, RBFOX3, RBM11, RBM25, RBM8A, RBMY1A1, REEP5, REM1, RENBP, RESF1, RFPL1, RFPL2, RFPL4A, RFPL4AL1, RFTN2, RFX1, RGS16, RGS8, RHBDL3, RHOBTB3, RHOXF2, RHOXF2B, RHPN1, RILP, RMND1, RNASE10, RNF133, RNF150, RNF212B, RNFT1, ROBO2, RORC, RPA4, RPL11, RPL13A, RPL18, RPL31, RPL32, RPP25, RPS15, RPS19, RPS4X, RPS7, RRAD, RRH, RTL6, RTL9, RTN4R, RTN4RL2, RUNX2, RYBP, S100A13, S100A16, S100A4, S100A6, SAMD13, SAMD5, SARM1, SASH3, SBNO1, SBSPON, SCARA3, SCUBE3, SDC4, SDF4, SDR16C5, SDR42E2, SEC31B, SEC63, SEL1L3, SELENOF, SELL, SEMA3B, SEMA3F, SENP6, SERPIND1, SERPINE3, SETDB2, SF1, SFRP5, SGCG, SGSM1, SH2D4B, SH2D6, SH3GL2, SHF, SHISA3, SHISAL2B, SHROOM1, SIAH3, SIGLEC5, SIN3A, SKOR2, SLC12A3, SLC16A1, SLC1A2, SLC25A19, SLC25A31, SLC25A43, SLC27A2, SLC27A6, SLC2A3, SLC30A8, SLC34A2, SLC35E4, SLC35F4, SLC38A4, SLC39A12, SLC3A2, SLC44A3, SLC52A1, SLC6A13, SLC6A20, SLC6A3, SLC6A9, SLC8A2, SMAP2, SMIM11, SMIM41, SMIM47, SNPH, SNX3, SNX32, SOCS7, SORCS2, SOX18, SOX7, SP7, SPACA6, SPATA31C1, SPATS1, SPEGNB, SPIC, SPIN2B, SPINK1, SPMAP2, SPON2, SPP1, SPTLC3, SPZ1, SRMS, SRPK3, SRRT, SRSF7, SSB, SSU72L1, SSU72L2, SSU72L3, SSU72L4, SSU72L6, ST6GALNAC1, ST8SIA2, ST8SIA3, STARD5, STEAP4, STK32C, STON1, SUCNR1, SULT1A1, SULT4A1, SUSD2, SV2C, SYCE2, SYCP2, SYNCRIP, SYNE1, SYNGR4, SYTL2, TAF11L11, TAF11L12, TAF1D, TAF7, TAFA4, TAL2, TAPT1, TAS2R1, TAS2R60, TBC1D12, TBC1D3L, TBX15, TBX19, TC2N, TCEA1, TCEAL1, TCEAL3, TCF15, TCHH, TCHP, TCP11L2, TEC, TECTA, TEF, TEX11, TEX13B, TEX14, TEX261, TEX35, TFB1M, TFIP11, TFR2, TFRC, TGFB3, TGFBI, THAP10, THBS3, THEM6, THPO, THSD7A, TIAM2, TIE1, TIGD4, TIGD6, TIMCC, TIMD4, TKTL1, TLCD4, TLE6, TLL2, TM6SF1, TMC5, TMC8, TMCC2, TMEM102, TMEM117, TMEM121B, TMEM144, TMEM163, TMEM171, TMEM185B, TMEM232, TMEM35A, TMEM50A, TMEM59, TMEM61, TMEM79, TMEM87B, TMEM88, TMPPE, TMPRSS6, TMTC1, TMX2, TNF, TNFAIP2, TNFRSF18, TNFSF11, TNFSF9, TNMD, TOMM40, TOMM5, TOP1MT, TOR1B, TP53AIP1, TPK1, TPPP, TPRX1, TPRX2, TRIM29, TRIM4, TRIM43B, TRIM48, TRIM49, TRIM49B, TRIM49C, TRIM51, TRIM51G, TRIM54, TRIM60, TRIM62, TRIM64, TRIM64B, TRIM69, TRIM71, TRPC5, TRPC6, TRPM2, TRPS1, TRPV4, TSHZ1, TSPAN2, TSPY1, TSPY3, TSPYL5, TTC22, TTC38, TTC7B, TTLL7, TTYH2, TUBB4A, TUBB4B, TVP23A, TVP23C, TXK, TXNRD3, UAP1L1, UBB, UBE2S, UBOX5, UCP1, UGP2, UGT2B7, UGT3A1, UHMK1, UQCC3, USP29, USP44, USP6, USP7, UTRN, UTS2R, VIL1, VPS37D, VSIG2, VSTM2B, VWCE, WDR45B, WDR47, WHAMM, WIPF1, WNT1, WNT10A, WNT11, WNT16, WNT2B, WNT6, WNT8A, WTIP, XKR6, XKRX, YBX1, YPEL2, YTHDF2, YY1, ZBTB7A, ZC3H11A, ZC3H12B, ZC3H15, ZCCHC4, ZDHHC11B, ZDHHC2, ZDHHC21, ZEB2, ZFAND2A, ZFAND5, ZFC3H1, ZFP14, ZFP37, ZFP42, ZIM2, ZIM3, ZKSCAN4, ZMIZ1, ZNF135, ZNF175, ZNF185, ZNF2, ZNF208, ZNF219, ZNF230, ZNF250, ZNF251, ZNF316, ZNF329, ZNF439, ZNF441, ZNF446, ZNF491, ZNF525, ZNF527, ZNF543, ZNF546, ZNF630, ZNF653, ZNF679, ZNF70, ZNF713, ZNF735, ZNF77, ZNF835, ZNF844, ZNHIT6, ZNRF2, ZP1, ZRANB2, ZSCAN1, ZSCAN20, ZSCAN4, ZSWIM5
